Paper: PMC8906974
Source: Rummagene, which extracts columns of genes from supplementary tables. Genes are given as human symbols even where the study used another organism, and not in the table's order.

Column: CMMM2022-5851269.nxml--Transcription_factor
Caption: the TransmiR v2.0 database. The overlapping genes between TFs and DEGs are shown in **Table 2**  Prediction of differentially expressed miRNA transcription factorsATOH8KLF2TNFEPAS1KLF4TBL1XR1NR4A1PRDM11JUNBBCL11AZNF750RUNX2TFAP2AEGR1TP63GATA2BRD3ZNF263KMT2APHF8JMJD1CIRF1ATF3PPARGFGFR1CXXC1
Genes (26): ATF3 ATOH8 BCL11A BRD3 CXXC1 EGR1 EPAS1 FGFR1 GATA2 IRF1 JMJD1C JUNB KLF2 KLF4 KMT2A NR4A1 PHF8 PPARG PRDM11 RUNX2 TBL1XR1 TFAP2A TNF TP63 ZNF263 ZNF750
